Paper: PMC9780780 (part 1 of 3)
Gene lists read by software from the paper's tables and supplementary files (Rummagene). Names were converted to human gene symbols, whatever the organism studied; row order is not kept.

Column: NIHMS1855852-supplement-3.xlsx-Cluster_0_vs_1_DEGs_All_Cells-Unnamed_0
Caption: results to determine whether the gene expression patterns identified by bulk RNA-seq (Figure 2; **Table S4**)
Genes (1979): ATP5PD, PDE5A, GNAI2, DCUN1D5, XRCC4, B4GALT1, GUSB, STMN1, MBNL3, GABARAPL1, SOCS3, OAF, ERRFI1, DPP7, TM4SF5, CALR, ZNHIT1, TUBB6, CIB2, FKBP5, DFFA, TCIRG1, NUDT4, FADS1, AIG1, CCT5, ETHE1, FBXW2, APP, ALPK2, ITM2C, BMP1, EFNB2, VAMP5, TCEA3, ARHGAP42, PAG1, PTOV1, HPGD, RERE, HOMER3, PON3, PARP1, ZFYVE21, GNPDA1, PMEPA1, ABCA1, ONECUT1, USO1, DEFB1, NDUFA1, DPEP1, SLC39A1, WDR83OS, IL1A, ACTN1, ICAM3, RPS12, ATP6V1G1, RPS9, PSTPIP2, AKTIP, SMARCA1, EMP3, NUTF2, ECHDC3, EOLA2, CRTAP, NUCB2, ABCC6, RAB11FIP1, ACOT9, GSTP1, GOT1, DCXR, ATP5F1B, KMT2E, SPTSSA, KDM5B, GTF2F2, PPL, MEP1A, BID, SPTSSB, C1orf35, C1S, UROD, TMEM53, IL6ST, OGA, STAU1, TBPL1, AGPAT2, DCP2, DAPK3, SYTL5, AP1M2, SLC35D2, SNORC, NMT2, RNF181, IMMT, ITM2B, CBX3, KRAS, UBE2N, PFKP, NNAT, ANXA4, FDFT1, PRDX4, HSPA1B, HSD17B2, TRMT112, CA4, NFAT5, HHEX, NDUFC2, RAB34, PHB2, ST13, SEMA3C, MMD, RBM8A, ITGA5, CAT, PDP1, MAPRE1, ANKRD9, GLS, ENO3, DNASE1, PRDX2, UQCRB, CALM1, LY6E, NAA10, MT-ND4, CNN2, DDX52, ACMSD, KCNK1, TRNP1, RPS6KA3, MOB3B, SIRT7, LOXL4, SUMO2, BNIP3L, DST, GPX2, RRP36, LAPTM4A, COLGALT1, AGMAT, TMEM97, MRPS16, CLTRN, KCNJ8, TMEM165, FKBP1B, PPARG, TESC, ASGR1, UQCRC1, HSD3B1, UQCRC2, RPS27L, ABHD12, CTSD, SLTM, NDUFV2, CYB5R3, LAMTOR1, BCL2L1, CDH2, MAP1LC3B, EGR1, QSOX1, KCTD9, TM7SF2, C1GALT1, TMOD3, SLC44A4, CLDND1, HMOX2, H2AJ, ATOX1, DYNC1H1, IFRD1, S100A10, TRAF4, BMP4, CLU, IGF1, ELOB, USP14, RALA, SPART, PCOLCE, PLSCR1, ATP6V0E1, ERVH48-1, VSIG2, CHORDC1, STARD10, MTTP, SLC6A6, PARD6B, UBE2B, ARL2BP, HDAC2, SNX2, KIF21A, ANXA2, ORMDL3, DIAPH1, CRB3, AGFG1, HCCS, SCD, TPD52, NDUFV1, HSP90AA1, NHERF2, SDF2L1, TPM3, MAF1, MDH2, TINAGL1, SYAP1, HNRNPF, ACADVL, FLRT3, ARL8B, STX12, CLDN6, EIF6, ASS1, FUS, ARGLU1, VDAC2, FSTL1, PRPF38B, ARL4C, LAMC1, RTL8C, GRB10, KCMF1, GPC6, HADHB, VGLL4, SURF2, APOC1, RIPK2, CCDC186, TTC14, HP1BP3, SQLE, CTNNAL1, GIPC1, PDLIM2, APLP2, RHOA, UBXN1, EPS8L2, NAP1L1, GPR160, UBE2S, SRP19, MEX3A, HSPA1A, GOPC, GCLM, CEBPB, PRDX1, MYO5B, ITLN2, HPD, UBR4, SLC2A2, KYNU, ZCCHC10, ID2, TSC22D3, UBE2E3, IER3, CTDNEP1, RPS19BP1, PLAUR, TPT1, PLAAT3, PHKA2, IGF1R, SPIN1, EEA1, ITGB1, IDI1, PCSK5, RXRA, FLNA, MT-ND5, MCRIP1, TMEM134, TMEM140, AMOTL1, TST, MMP23B, VCL, PAM, GRIA3, LRRC1, TACC1, PSD3, PSMC1, RIMKLA, NEDD4L, YWHAH, DNAJA1, CAMK2D, CEBPA, GPRC5B, MXRA7, RIT1, GAMT, OSTM1, DUSP1, HMGCR, SRRM2, PTP4A2, AKR1D1, RAMP1, SP100, ADA, CPVL, PSME2, OSER1, MAOB, JTB, PARVA, NEXN, C1RL, CACYBP, TMEM59, IER5, PDLIM4, WARS1, CROT, VAT1, PRRG1, TMEM98, ACBD6, HEBP2, CXADR, FN1, GNG12, RESF1, ANXA1, ICMT, PITX2, TPM1, PALMD, S100A16, COPRS, SPAG1, INSR, PYGB, CTSA, KCTD12, KRT10, GMDS, NDUFB1, SCNN1A, GPAM, TCAF1, SLC2A8, AK3, WASL, NOP56, RO60, H4C3, MT-ND3, F3, GATM, LMCD1, CFTR, APOC2, AKR1C2, HMGB3, SSNA1, YWHAQ, NCK2, CCDC34, SERPINH1, AIFM1, PDIA4, RPL11, CD2AP, NABP1, CD9, DUOX2, IQCB1, PCBP4, F10, SNRPB2, ARF5, HRAS, CLIP1, ROGDI, SLC39A5, CHID1, UBA2, DHX32, PERP, TES, SLC22A9, VLDLR, ELL2, ODC1, RHEB, CXXC5, ANAPC15, GRAMD1A, DAG1, WTIP, PDE4DIP, GALK1, ADAM9, HLA-B, NEU1, YWHAZ, BOLA3, CCKBR, TRAM1, COTL1, PGM2, GDE1, TAGLN2, TMEM50A, TGM2, TPM4, YWHAE, MST1, CLDN4, ACAT1, MXRA8, RAB27B, PDLIM1, FLYWCH2, GSPT1, HMGN1, WNK1, ALAS1, FKBP1A, REX1BD, TMSB10, SEC11C, NCBP2, KDM6A, HIBCH, INAVA, RIC8A, GHR, HSPA9, RPL27A, SPOCK2, S100P, GPX8, PDXK, FAM174C, MFHAS1, CPE, AGXT, JUND, DENND10, AGT, MYO1B, TMED4, SMARCA5, SNX24, OVOL2, CKB, YIPF2, HSD17B14, FKBP2, OPN3, NSD1, HIF1A, TMEM176A, PLCE1, KNG1, CDC42, ATAD2, ANKRD29, PAPSS1, DIPK2A, YBEY, UBL5, TMEM106C, DSC2, ARHGAP24, BCAP31, ACADSB, YIPF3, GLB1, IFNGR1, CDC42EP2, DEF8, KIF2A, TMEM179B, ITGB6, NES, MAGEF1, MOCS2, ADAMTS1, SERPINE1, HMGCS2, USP46, GALT, P3H2, TMEM160, SNX10, ATP13A3, HDGFL3, ANKRD11, BEX1, AHNAK, RBMS1, SSU72, YTHDF1, CYP1B1, TTR, LEAP2, C3, RAB25, RARS2, VPS35, LRPAP1, ARL6IP1, NTN4, ABCD3, QKI, FDPS, TXNRD1, UFL1, LTBP3, GSDME, DDAH1, COA8, GOLT1B, FKBP8, CHPF, SLC16A1, CHST3, FGFR2, DYNLL1, RCN1, ITIH3, NDUFA10, TERF1, RCL1, BLVRA, ATP5MC2, NECTIN2, TAPBP, TNIK, JAK1, TXNIP, NNMT, APOA2, IL18, FLT1, SCARB2, DNPEP, GABARAPL2, MMP14, HEPH, SERPINA6, AHSG, SIN3B, GOLM1, ALDH3A2, GULP1, MINDY2, LOXL1, DPP4, UBE2I, TGIF1, ECHS1, RHOD, FLNC, MAP4K4, BNIP2, MMAB, BAZ2B, RPAIN, SLC7A7, TDP2, CCT8, MSN, STIP1, AP1S2, ANPEP, DKK3, SC5D, CAV2, PSMA7, REXO2, UQCRQ, PLEKHB2, GNAS, ZNF563, STK3, FAM3B, RHOC, OSBPL10, ROBO1, DGUOK, HSPA8, TCEAL8, GSKIP, RNF11, SNRPD3, PEBP1, PON2, TNC, ABHD14B, NPDC1, QPCT, MAST4, TENM3, GATA6, CAPNS1, ID1, FLAD1, TM4SF1, BICC1, CLDN7, HILPDA, NAMPT, SLC7A2, CNIH4, PROC, SPINT2, RILP, HNF4A, S100A6, FASN, CCDC80, GOT2, TXN2, FLOT1, HMGN3, ZMAT3, PALLD, IGFBP1, MAOA, FSIP2, HLA-C, SUCO, IL6R, TJP1, PPP2CB, SPR, YTHDF2, CALM3, LMO4, TLE5, PHF5A, POLR3GL, TPST1, TYRO3, MTSS1, PLEKHA3, CWC15, CIDEB, TEAD1, RNPEP, ABCA7, HYCC1, GET3, CFH, TBL1XR1, SPINT1, GNB2, KATNBL1, PAH, PACSIN2, IDS, PAK2, GGCX, PDZK1, DPH3, ZBTB35, LCN15, UBE2M, FNBP1L, CXCL2, PAFAH1B1, HAMP, ASCC3, IGFBP3, ENO2, AKIRIN1, SRI, GPX3, NDUFV3, BICD1, PKN1, PLBD1, SLC38A5, UGT2B11, IFITM2, SLC39A14, CD276, PRDX6, MT2A, MACROH2A1, CCNG2, MT-CO1, OSBPL8, LRP1, TUBA1C, USP12, PEA15, POLE4, DCBLD1, RPL10A, AK6, ANKS1A, CNN3, FOXA1, DPYSL3, YAP1, KIF12, TGFB1, APOL6, LGR4, MGMT, CENPX, SCAF11, BMP2, OBSL1, CD44, HOOK3, CFI, ISCU, CXCL8, GLIPR1, B3GAT3, CCND1, RRM2B, AMOT, NAA38, AFMID, CCT4, AKR1C3, CSGALNACT1, PAPOLA, SLC3A2, DDX5, SLC39A10, CHMP2B, F2RL1, RSRP1, CISD1, MPZL1, SH3BP5, CADM1, UGCG, RHOU, PLA2G12B, DYNLT3, COL1A1, RRAGC, EIF1B, ATP6V1F, SOCS2, TLN2, HLA-DQB1, TRAM2, PTAR1, AFF4, FTCD, SELENOM, ECH1, MEST, ORM1, CRIM1, SLC49A4, KDM4B, LEPROT, MED10, ACTB, HNRNPH3, CASK, PCSK6, FILIP1L, CSTB, UBC, ALDH1A1, CDH17, VIM, LSR, TSPAN14, SERPINE2, CD81, CHMP5, CRYAB, CEBPD, PPP1R16A, ITGB1BP1, HNRNPDL, CDKN1C, PLK2, HABP2, SERPINA11, RHOBTB1, CCN2, KLB, EDN1, TFPI, SOX4, FOXA3, MYL9, TNFAIP8, GADD45A, FH, PAWR, DDAH2, ASGR2, SHISA5, HMOX1, CTTNBP2NL, HK1, AQP10, ATP5PF, SLC26A2, PAIP1, ITSN1, TGFBI, IL1RAP, TMEM64, ALDH7A1, HLA-DPB1, TMBIM6, MRPL18, GLIS3, TAX1BP1, ID3, PDGFA, KRT19, ABCF1, DYNLRB1, ACOT13, C5, CTXN1, API5, MFGE8, PCMT1, RAP1A, FABP1, TMEM167A, UXT, PPIC, SQSTM1, MDM2, PRSS23, BLCAP, STX3, SUPT4H1, SAV1, IER2, VASP, APOC3, PHLDA1, MEA1, GAPDH, FAM177A1, TCF3, SHFL, LIMCH1, TIMP2, DDOST, OCIAD2, NBL1, RAB9A, GPX4, HSD17B7, ASL, MRPL14, ANKRD33B, MARCKS, PDZD8, ARPP19, YBX3, TGFB1I1, AP1S1, GPRC5A, LHFPL2, SLC9D1, MRPL16, MAPKAPK2, CAP1, GNAI3, S100A13, BASP1, CORO1C, JADE1, NDUFAB1, DNAJC15, OLFML3, SNTB2, BLOC1S2, ESD, SPARC, PTGS2, RNASE1, PPFIA1, RPS4Y1, HEG1, SERPING1, MT-ND6, REEP3, SLC5A3, CDX2, B2M, MPC1, TP53I13, BOD1L1, RPS5, RTCA, SFRP1, CMTM3, C1orf122, FZD4, TMEM238, UPK3A, FSCN1, COL4A1, TPM2, NSD3, LAMA5, DCPH1, COMT, ASRGL1, SBNO1, RECK, MAX, PRR15, CIAO2A, RPL22L1, DBN1, METRNL, SDHA, MAP2K2, CLCN5, DDIT3, SPSB3, FBLIM1, PCSK1N, PROSER2, GOLIM4, PAK1, ARHGAP10, H1-10, TSPAN2, CTBP2, ELOC, PID1, UACA, RPL10, ZFP36L2, MRPS26, RIOK1, ZNF292, BCR, EFEMP1, PLEKHJ1, MT-CYB, SKIL, SAA1, ACTG1, FXYD3, ATP6V1D, SBSPON, XPC, MT-CO3, MAN2A1, P4HA2, NAGK, LOX, MICAL1, ATP5F1D, MYOF, DPY30, COL12A1, SLC2A1, PRDX3, MT-ATP8, MGST3, IGFBP6, SYNJ2, UPK1B, SOD2, TP53RK, PPP2R2A, MCUR1, RRAS2, HOOK1, PFDN1, RCN2, DRAP1, RBPJ, GTF3C6, CST1, ITGAE, METTL9, PNPT1, ARSL, LCP1, DESI2, EGFL7, TUBB, YKT6, UBE2L6, TCP1, S100A11, PRKRA, SHC1, RAC1, CDV3, GGA2, SDHD, EHD4, PHLDA3, HLA-A, PTPRA, KIF1A, SERPINB6, RHOB, EIF4EBP1, PECR, COMMD7, PRKRIP1, ABCA5, PSMG3, KCNK6, CMAS, OXA1L, NCOA7, DUSP9, RALB, CCDC25, DNALI1, TRIP6, BBX, VCAM1, SEMA6A, RBFOX2, IDH2, COX7B, TMEM88, CYRIB, HYAL1, APOBEC3C, CAPN2, CD99, TMEM65, HAVCR1, PLD3, HSDL2, SLC1A3, TRIR, ATP1B1, HSBP1, SLC52A2, UGT3A2, OGFRL1, CYP3A5, GBP2, SDCBP, TUSC2, PFDN2, BCAT1, AMBP, LAMP2, UBE2D2, SAP18, SPTBN1, TRIM2, PHYH, PROM1, FOSL2, MTUS1, BTG1, ENC1, PRSS8, NUDT14, GDF15, RTF1, FHL2, DHCR7, EMP2, HMGA1, KIF5B, MIEN1, UGP2, SPTAN1, CD151, IFI27L1, TRIM24, LBP, SORBS2, OTULINL, ADPRS, SUCLG2, MALT1, CPS1, RAB17, NPM1, TP53INP1, AFP, DGAT2, TNFRSF12A, F2R, CTSV, TSPAN5, PIGT, FBLN1, ETFB, GUCA2A, TMEM176B, PRXL2A, AKAP7, ACTN4, LSM14A, SPTLC2, MYL6, NPC2, FBN2, ERP29, HSPH1, KPNA2, PSMD2, STXBP6, CCNG1, EDIL3, LGALS3, AGRN, PLEKHO1, FAH, GADD45B, LGALS2, GLRX, TOR1AIP1, ARID5B, PAPSS2, DLGAP4, HES4, GPS1, CD55, MEAF6, PFN1, KRT8, GSTO1, PLPP2, DBI, CBR1, RAP1B, KRT18, FZD5, NPNT, ERH, HSPD1, NOL7, ALDH4A1, SELENOF, ZNF428, PGM3, ITGA1, KDM6B, ZNF462, GRSF1, SLBP, HEXB, HACD1, RAMAC, EFHD2, ALCAM, ZPR1, TMEM54, PYCARD, BTG3, ATP6AP1, HADHA, PLCD3, HABP4, NDUFS7, PCNP, KLF5, MPC2, CTTN, CA2, SLC22A31, ILF2, ATAD1, RFK, CLDN3, LIMS1, M6PR, MGAT4A, CDR2L, PPP1R14A, SAP30BP, SLC7A5, BIN1, SINHCAF, TSPAN13, ABCG2, TBCB, SDCBP2, FLNB, CHCHD2, CCDC51, PDCD4, HSD17B4, RAB18, CBX1, MTPN, TBX3, TMSB4X, DNAJB2, CHLSN, EEF1A1, ARL5B, WLS, TAX1BP3, ENTPD4, CD164, GAS6, PEG10, LAMA1, RBP5, ARL16, TENT5A, HELZ, PIEZO2, EI24, LMO7, PRKCA, CSDE1, DSTN, SPINK1, TMED5, SMC3, ORAI3, KNOP1, ARHGAP29, BRI3, PWWP3B, LAPTM4B, TOR1A, STARD3NL, SOD3, PHF19, PLG, GSK3B, FYRD1, KLHL7, AGR2, WWC3, RGS10, NDFIP1, XBP1, PRSS35, ZBTB20, AK4, CDK13, XTBD1, TSG101, SSB, DSP, GLTPD2, RAB3B, TFF1, B4GALT4, LTB, ATP5MC1, CDH3, GPRC5C, NPW, GOLT1A, CDK2AP2, TADA3, PROX1, SIPA1L1, HPN, CNTNAP2, ARHGDIB, FBXO2, PSAT1, TSSC4, ME3, TUBB2A, TMEM25, HAPLN3, ANAPC13, ACTL6A, PGCKA1, RIDA, HCFC1R1, KRTCAP2, ATP6AP2, RAB8A, CCDC85B, TBC1D9, TRIM38, LIPC, MT-ND4L, ACAT2, SERPINA5, LAMP1, SLC20A1, PITX1, SLC1A1, EDF1, SMAP1, ZNF431, UBAP2, TMEM243, NIPSNAP2, ASAH1, LPP, LAMA3, RDH11, UBE2E1, MRPS14, PPM1G, SNRPG, H2AZ1, HEXA, PC, DNAJC8, PPIB, CTSE, ATF3, DDR1, CD63, PLOD2, PSMD8, GCSH, TIGAR, CLTA, MYL12A, RPS23, EGLN1, PROCR, GATA3, SYNGR1, SLC25A36, DDA1, VAPA, TUSC3, MAP4, BTBD6, SLC2A3, CIBAR1, PTPMT1, TM4SF18, TGFB2, S100A14, PTPN13, RAB10, MSMO1, VAMP3, CUX1, TMEM147, NR2F2, MESD, MITF, PPP1R1A, CDS1, GTF3A, CALU, YTHDC1, SRGAP1, LDHB, HSD17B12, OAZ1, SMPDL3A, C1orf52, HECTD1, SLC75A1, SVIL, ETFA, LSM1, AIFM2, DESI1, CCDC28B, ALDH6A1, GLRX3, RAB3C, GDI1, ANP32E, FABP5, SEL1L, PPP1R15A, NCS1, ATG101, KPNB1, CREB3L1, TFPI2, ARL15, NDFIP2, F2, CDC34, RPL29, BUD23, UNC93A, TBC1D7, ATF4, PRTG, BRIX1, ZNF761, CPM, ARF1, NIPSNAP1, UBE2Q2, LIMA1, TOR1AIP2, BAG5, BLVRB, C2orf72, COL4A2, ERP27, NANS, MAP1LC3A, CARHSP1, SERPINA1, CHPT1, CNGA1, MT-ATP6, SLC25A24, SERPINC1, PGM2L1, KLHL24, CTSB, ZC3H14, C1R, PEMT, FAM3C, MRPS12, PLS3, CERT1, SIPA1L2, NUCB1, SMS, HSP90B1, EPCAM, ACTR3, RBP1, LYPD1, ZBTB10, SEMA3A, SRSF5, POLR2K, ENOPH1, UQCRFS1, GRK3, CCNYL1, STRAP, BSG, RANBP1, RFNG, FMNL2, UGT3A1, H3-3A, CDKN2B, ABHD5, TRIAP1, CST3, SLC7A6, TMED9, BCHE, PXDN, VAMP8, NPPB, MRPS23, HIF3A, HSD3B7, TYMP, RUSC1, SPRING1, TOMM7, COMMD2, RGS3, RHPN2, DUSP23, COL27A1, CDC42EP3, BZW1, MAP3K1, STAT1, LAMTOR5, ATF5, P4HB, NDUFB5, CSRP1, TAGLN, UBE2E2, AMOTL2, EIF4A2, PAQR8, H2AC25, HP, SLC44A3, PLP2, TMX4, DHRS7, GSTA1, SESN3, NFE2L3, CCT6A, VCAN, TIMM50, GAL, NBDY, TMEM141, LSAMP, TXN, GCHFR, CXCL16, PCDH7, HMGCL, SNRNP27, DHCR24, PRELID3B, WEE1, IGF2R, GJB1, ANGPTL3, DYNLT1, COA3, SGK1, APOE, AQP3, CENATAC, GNPNAT1, GJA1, GNRH2, ECI2, VEGFB, ZNF765, SH3RF1, C19orf53, DHX15, IRS1, ANKRD1, MGAT4B, MTHFD2, NUDT9, CRELD2, NAPA, MYH9, AVEN, TOMM22, HSP90AB1, TMX3, RAB6B, ZG16, ITIH2, YWHAB, SCP2, MAP7D3, MAP9, APOH, GNB1, TUBA1A, MYL12B, FURIN, PPP1R14B, ARID3B, RBP4, SH3GLB1, EFEMP2, HKDC1, GTF2A2, CEP350, TMCC1, AHSA1, GLIPR2, RTN4, DDX6, MORC4, H6PD, REEP5, MT-CO2, ASPH, BTBD10, ASH2L, CPB2, PALS1, ATE1, CREB3L3, C5orf24, CDK4, SLAIN2, DYNC1LI2, ZNRF1, MOSPD1, PTMA, MTMR2, ALDH2, UBE2J1, EVI5, ATP2C1, TMEM183A, RAN, NSMCE4A, DCDC2, SH3BP4, FUT8, GALNT7, MVD, FUOM, TUBB2B, SPATS2L, CLSTN1, SCML1, DDX24, CHCHD10, SLC16A7, TSR3, ACSL4, MELTF, UBE2H, MAGED2, SDC1, NQO1, TMEM205, PRSS22, CSRP2, NENF, SERPINA4, NRP2, ZFAND5, SNU13, EIF4G2, JUNB, RBM47, JPT1, MRPL33, MAGT1, PTPN14, ST6GAL1, RYK, RIPOR2, WDR25, GNS, TF, RNF115, MED13L, RAC3, RAB27A, TUFT1, HPX, CRYL1, BOD1, CP, ATP1B3, ESPN, TIMM10, ACADM, FBXO34, RNPS1, PVR, LAMB1, AMD1, MTCH1, RPS19, PPP1R3C, ARPC2, RNASET2, APOA1, AXL, TUBA4A, PTTG1IP, BCAS2, TAF11, SELENOP, UGT2B4, NICOL1, FAM89B, LGALS1, PPFIBP1, SHROOM3, LGALS3BP, H3-3B, CDKN1A, SET, FGG, SMPDL3B, A1CF, AKR1C1, MBOAT7, TMPRSS6, FNDC3A, SAT1, CCNI, EFNA4, CAMTA1, MGST2, FAM32A, MYO10, POR, INSIG1, AGTR1, HSCB, DDT, KIF22, CCN1, RABL6, NPEPPS, GNB4, TDO2, LAMC2, MAZ, P4HTM, DRAM2, HDDC2, TNFRSF21, ITGA2, TDG, COX6C, ATP6V1C1, C19orf33, PGRMC2, ATP5IF1, BTG2, LARP6, MID1IP1, PRADC1, HK2, MARCKSL1, DAB2, ORM2, ERMP1, F5, TOMM40, RAB7A, RAD23A, SNF8, PPP1R3B, SFT2D1, ALB, MYH10, ADM, SLC25A29, MACF1, CD59, BAAT, EMC8, MRPL15, TAB3, PHF20, ZCCHC2, FOLR1, MSANTD3, ALDH9A1, MSRB1, NPB, FCGRT, EIF4E2, ITIH1, MTRES1, SIL1, PMF1, PKDCC, SERPINA10, PLIN2, ELOVL5, CCL20, TMEM181, TP53I3, SPTLC1, APOA4, NXN, RAB5IF, LMAN1, RBM17, DNAJB1, LIFR, MRPS6, LSM2, GLUD1, BUD31, MPV17, CALD1, WDR1, EPB41L2, ATP5F1C, SEC11A, RDX, IFT57, SKP1, ABRACL, EPSTI1, EPAS1, VPS28, SH2D4A, NDUFA12, TSPAN3, EPHX2, CHST13, STUB1, ENSA, C1orf115, DUOXA2, ANXA3, MYLIP, SLC43A1, DSG2, EBP, TNNC1, TM2D2, SPSB1, LUC7L, MAP7D1, GRN, ARPC4, PIM3, PTPRG, ANAPC11, SEMA4G, MAT1A, EVL, RAB31, ROBO2, COPS9, ROCK1, ERG28, ECI1, METTL21A, APOB, ME1, KDELR2, SLC43A3, FBXO22, PPID, BATF3, SERPINF1, LRRFIP1, JUP, HMGCS1, ZMYND8, BAX, MRPL1, IGFBP4, FGL1, DUSP14, LCMT1, FYN, IFITM3, PRRC2C, GSTA4, ELP1, PACS1, SERPIND1, ITGA6, PAFAH1B3, CELF2, LRG1, IQGAP1, PDIA3, CYFIP2, WIPF1, HIGD1A, CDKL5, DLK1, SYNE2, LACTB, VSNL1, ZNF91, APPL1, TMEM185A, LMNA, CTPS1, GSDMD, ERGIC3, SESN2, PTBP3, CLCN3, MYO9A, UXS1, PBX1, KLF6, CDK5RAP2, PKP2, RMDN1, CMC1, RBP2, TMEM51, SERPINF2, FAM241A, CAPZB, LRRC8A, PGAM1, DAD1, PYURF, FAM50A, ATP6V0B, MAF, CRABP2, SNRPD2, ARPC5, YY1, MT-ND2, NCOA4, UCHL1, A2M, FNDC4, C12orf75, EBPL, EHD1, DNAJC21, LRRC42, NKAIN4, RHOBTB3, CCDC88A, GMNN, ADAMTS12, IFT20, NECAP2, UBE2D1, HYAL2, SWAP70, KHK, GPC3, SELENOW, PSMD1, PEDS1, OCLN, MT-ND1, SLC16A4, SLIT3, ATP6V1E1, MDK, SCAMP2, PTS, TM4SF4, LRATD1, DNAJB6, DNPH1, CFL1, CYB5A, KRT7, SLC37A4, SPAG9, KTN1, ZNF611, PARM1, SLC15A2, SNX9, ZNF22, APELA, ATP5MC3, TRAPPC1, A1BG, GTPBP4, MYO6, UPP1, HNRNPAB, EZR, GSTA2, ZNF322, ISOC2, CLDN1, ID4

Column: NIHMS1855852-supplement-3.xlsx-Cluster_0_vs_1_DEGs_PiZZ1ZZ-Unnamed_0
Caption: results to determine whether the gene expression patterns identified by bulk RNA-seq (Figure 2; **Table S4**)
Genes (1960): KRT18, TMSB4X, DDX27, APEX1, COPS9, DKK1, OGFRL1, ISCU, SERPINC1, TNFAIP8, PTPN14, HAMP, UGT2B11, SIGMAR1, PSAT1, ARL16, KCNK1, RRAS2, SFXN5, TPST1, UBXN1, C1GALT1, BOD1, MAPKAPK2, CAPZB, STK38L, SERPINA4, MT-ATP6, ID1, EIF3J, CST4, UFL1, PEBP1, TAX1BP1, DESI2, METTL26, DUSP9, NR2F2, SBNO1, VAMP5, TESC, SNRPB2, GLS, TNC, GET3, NCOA4, EIF4E2, SERINC2, BCAT1, MDH2, COL1A1, SSB, DDX52, LIMS1, DDX21, DCDC2, DYNLT3, PDGFA, FYN, CD47, CDR2L, MPZL2, ATP6AP2, FGFR4, PRKRA, PPIC, RPL22L1, RXRA, PAWR, TYRO3, PTP4A1, SLC2A1, ZMYND8, PDIA4, AKR1C3, MXRA8, LRRC42, DCP2, PFDN2, NDUFV2, UBE2B, RAMP1, NANS, CAV2, PLA2G12B, DHX15, CXXC5, STIP1, SLC35D2, SLC2A2, CCND1, LPP, CCL20, SRP19, PCSK1N, CDC34, PARVA, ATP13A3, ECI1, MT-ND4L, NDUFB1, PAK1, ALPK2, TRAF4, RGN, TERF1, BAZ2B, ITGA1, SPARC, ANAPC11, RCAN1, PRDX6, TSPAN3, COL5A1, CTNNAL1, GSDME, AP1S1, NICOL1, DNAJB6, SAP18, HOMER3, C5orf24, JPT1, ID3, HADHB, TSPAN5, C1S, DFFA, YKT6, PLIN2, DKK3, S100A6, H3-3B, BCAS2, ETFA, VAPA, RRP36, BAX, SUCO, FOXA3, GSTA1, CHMP2B, CBX1, MYOF, TMEM140, MRPL18, SEMA6A, WIPI2, MID1IP1, DST, ATP5MC1, PALLD, ARL6IP5, SNRPF, F2RL1, DPY30, MARCKS, IFI27L1, KIF5B, PDXK, ATP5MC2, JPT2, TLN2, HSD3B1, FBXO22, PCOLCE, HADHA, SPTLC1, CHIC2, PMEPA1, AFF4, ANXA5, SNX24, SERPINF1, F2R, EIF1B, TRAPPC1, RFNG, PHYH, EEF1A1, NTN4, TUSC2, CXCL16, FOLR1, PIGT, ELL2, NUCB2, PALMD, SLC3A2, LIFR, ICAM3, ANKRD9, ILF2, DLK1, HLA-DPB1, ORM2, NIPSNAP1, TMED4, ALDH1A1, CAMK2D, UCHL1, ID2, MAOB, LAMTOR5, NECAP2, RPL10A, BAAT, DIPK2A, TUBA4A, SNORC, NOL7, PTGS2, GMDS, RPLP1, RNMT, AP1S2, ARPC2, SELENOF, OTULINL, CORO1C, SLC40A1, A1CF, PACSIN2, FBXO2, CEBPD, KCNJ8, VCAM1, TSPAN14, NEDD9, PAPOLA, PSMA7, FAM162A, GNRH2, DDA1, EPSTI1, CALM2, UFM1, TFF1, HCCS, CLCN5, NEU1, ATP2C1, P4HA2, NXN, OXA1L, DBN1, GLIS3, SLC22A31, WNK3, LAMP1, PLBD1, MRPL15, MRPS6, CPE, PCBP4, TRIM24, PITX1, ANXA1, PRPF38B, UGT3A1, CTSB, EIF2S2, ENAH, GTF3A, COMMD7, ITM2C, OAF, PGAM1, TSPAN13, TTC39C, CPB2, TOR1AIP1, NDUFC2, VASP, IGF2R, MT2A, NTHL1, POLR2K, TRAPPC3, RAB11FIP1, KTN1, LRRC8A, ABCA7, SFRP1, CSRP2, TENT5A, PNPT1, UBC, SOD2, PITPNA, TOMM22, KRT8, RBPJ, UBE2M, CDKN1A, DDAH1, DHCR24, C1R, FGG, IFNGR1, GRB10, PGM2, TRIM38, PLEC, TRIR, HEBP2, GRIA3, SCARB2, TMEM147, HPGD, ABRACL, C12orf75, APOC1, RHOD, CCDC34, FGL1, COA8, PTPRA, IER2, METTL21A, HMOX2, LOXL4, TMEM167A, MEA1, FILIP1L, ITIH3, EIF3D, NUCB1, GTF3C6, CIBAR1, FSTL1, HEXA, PYCARD, NNAT, ACTR3, RAB34, IDI1, PHLDA3, MYL6, MT-ND3, GLTPD2, A2M, ZNF765, ATP1B3, BATF3, YTHDF1, ATP5PD, RSRC2, EPB41L2, EIF2S1, SIN3B, GPI, KCMF1, LCP1, HMOX1, EMC4, ALDH7A1, PLEKHO1, HEXB, PLOD2, EPAS1, DDIT3, UPK1B, PGCKA1, BUD23, PRCC, GSTO1, H6PD, ARL6IP1, GPX4, EFEMP2, TP53RK, EIF6, RBM42, RBP1, FKBP1B, UGCG, ASCC3, SLC38A1, HLA-A, RRAGC, DYNC1LI2, TP53INP1, PPM1G, ITGAE, TCAF1, TMEM183A, TPM3, ACAT2, APOB, IWS1, DNAJA1, AGPAT2, RAP1A, GNAS, MMD, IL1RAP, HMGA1, SDHA, IER5, NPPB, NQO1, PRRG1, CLTRN, SDCBP2, RPL11, HSD17B2, POMP, CTTN, SAT2, ARID5B, JUP, TCEA3, AKR1C2, B3GAT3, PUM3, YIPF2, HNRNPAB, APP, TOR1AIP2, YWHAE, CCT8, PYGB, TMBIM6, ACMSD, SNRNP27, SNX10, USO1, AFP, EFHD2, LAPTM4A, MMP23B, PPIB, BDH2, BLOC1S2, CCT3, PLK2, MAX, TMEM53, PEDS1, MPC2, VAMP8, MAN1A1, ORM1, KPNB1, SLC5A3, STUB1, SUCLG2, MAGT1, DYNC1I2, NAMPT, SNX2, XBP1, ID4, AKTIP, S100A14, SPTSSB, CCDC80, ASAH1, NRP2, ORMDL3, CTHRC1, CCDC124, KNG1, WLS, USP14, CPM, WNK1, NBDY, CFI, KDM5B, PABPC1, DSC2, BTG3, BTG2, CDS1, SCD, NSFL1C, PSTPIP2, UACA, AMD1, LGALS2, RHPN2, CDKN2B, FADS1, HNRNPF, HSPA4, GCSH, FAM32A, DRAP1, SHROOM3, ACADM, SRGAP1, SESN3, SNX3, DPH3, RBM25, GATA6, GAL, BUB3, MST1, ACADSB, RAB5C, CFL1, ZCCHC2, B4GALT1, PFKP, SCML1, EDIL3, H4C3, SNF8, C1orf52, RHOBTB3, LMO4, STK24, SLC16A7, SRI, CCNG2, ZBTB20, API5, CCNI, GATA3, NABP1, ZNF428, SLC26A2, COX7B, SPTLC2, SUPT16H, TMEM176B, ALDH4A1, SPINT2, ZNF431, TMEM185A, ANXA4, HYAL2, TMEM59, CDV3, SAV1, MT-CYB, BCAP31, TIMP2, PHF20, CERT1, NDUFS5, TCF3, SLC25A29, RPS5, GULP1, HMGB3, REEP3, TMEM165, ERP27, CCDC88A, HSP90AA1, MT-ND5, CLDN4, GNAI3, MALT1, TNNC1, PPP1R16A, BIN1, FBXO34, RAD23A, LEAP2, FDX1, TMCC1, MAPRE1, LAMTOR1, PID1, KLHL7, PPP1R15A, GNAI2, CDH3, SEC11C, LMCD1, MAP4, RHOA, DGAT2, GOT1, PLP2, HSD17B11, YWHAG, DPEP1, JTB, CDKN1C, HPD, RBM8A, SERPINB6, GBP2, ITGA6, NUDT5, C11orf58, CAV1, PAFAH1B3, INHBA, CCM2, CSRP1, APOA4, REEP5, CMTM3, GPRC5B, FSTL3, SLC1A1, OCLN, ASS1, UBE2L6, CCT2, CRYL1, SLBP, FKBP2, WBP2, HYI, PNN, DDT, GALT, PLCD3, PERP, TMEM25, RYK, MXRA7, TDG, BRI3, NMT2, AQP3, GNG12, PROCR, SERPINA5, C1RL, C19orf53, VLDLR, HIBCH, KLHL24, INSR, MAP1LC3A, SH3YL1, HACD1, HNRNPM, PXDN, TCEAL8, IL1A, ARL2BP, SNTB1, MEST, TGIF1, MOSPD1, NDN, ANXA11, ELOB, ATP6V0D1, CSDE1, SVIL, ZCCHC10, KCTD12, YWHAB, MAF1, ABHD14B, KCTD9, BCL2L1, HELZ, UBE2E2, AREG, PARD6B, GOT2, TUBA1A, GNPNAT1, C2orf72, PC, CTBP2, F5, VSIG2, MDH1, PDLIM2, RFK, AMOTL1, DUSP23, CAPN2, LAMA1, FOSL2, HNRNPH3, EBPL, GSTA2, TIGAR, FABP1, STARD10, WDR83OS, GATM, MAP7D1, GOLM1, TPM2, CMAS, NHERF2, IGF1R, UBE2Q2, CACYBP, PSME2, PAFAH1B1, CLIC1, MKRN1, MBOAT7, RHOBTB1, GDF15, SLC25A5, MDK, MIEN1, NAP1L4, KCNK6, CAT, PPFIBP1, GOLT1B, TSPO, SMS, GAS6, SLC37A4, RPL29, ABCC6, NIPSNAP2, RAB18, TBCB, ACTB, TMEM205, PSD3, JADE1, ATP6V1D, AKR1D1, ARF5, ALCAM, NUDT4, JUNB, PDCD5, NIFK, ALDH3A2, TTR, HEPH, SC5D, P4HTM, NPEPPS, AKR1C1, ZBTB35, CLDN7, C1orf122, SERPINE1, NDUFA10, LRRC1, LACTB, MSRB1, FAF2, HSDL2, KHK, RCN1, DCBLD1, KPNA2, CLDN1, NAPA, TP53I3, NCBP2, EGR1, MRPL16, EFNB2, TMEM141, KIF2A, GTF2A2, DSP, ECI2, MED10, GNPDA1, CD44, MMAB, EI24, CLU, TOMM40, OBSL1, MTTP, WBP4, SURF2, MAP2K2, ATAD1, CREB3L3, ASGR1, SEMA3A, CNIH4, RAB3B, CALR, TACC1, MCUR1, ATP5MC3, TALDO1, EXOSC1, GABARAPL1, UNC93A, ATOX1, SLC9D1, PGM2L1, LSM14A, FBN2, INSIG1, MYO6, UBE2D2, MSANTD3, CADM1, ATP5F1A, EIF4G2, CEBPB, GPX7, RPAIN, HRAS, ALAS1, SINHCAF, AMBP, PKN1, MTCH1, CIB2, OPN3, BID, GALNT7, SLC25A24, ST13, RIPOR2, DNAJC8, RNF181, SNRPE, RTF1, CIAO2A, BCHE, INAVA, TM4SF4, NDUFAB1, ACOT9, YTHDC1, PKDCC, ITGA2, ARF1, ANGPTL3, PPP1R3C, PLPP2, SLC49A4, SELENOT, KYNU, APPL1, BLVRB, MAOA, SMPDL3A, RIC8A, CST1, TSSC4, ATP6V1G1, ZFAND2A, WEE1, ITM2B, TMSB10, ATF3, ZG16, BNIP2, TXN, EZR, LRPAP1, FIBP, COL12A1, SQSTM1, CEP350, UQCRC1, ZNF563, PDCD10, PPP4C, PAQR8, ZCCHC17, DLGAP4, DSG2, ATE1, NPC2, M6PR, HSD3B7, YY1, NCK2, ZNF91, ANAPC15, HOOK3, GGCX, HLA-C, SMARCA5, DDR1, DNAJC15, ASRGL1, SKP1, CP, GLRX, UPP1, FKBP4, NDUFV3, CYP1B1, ZFYVE21, NPM1, B4GALT4, COQ9, TM7SF2, DYNLT1, NENF, CREB3, CTTNBP2NL, DPYSL3, MAP9, CSNK1A1, TUBA1C, CDC42, RAN, ARL5B, DECR1, SNRPD2, DCXR, APOA1, TMX3, LGALS1, BANF1, PDCD2, MPC1, MTHFD1L, EIF3B, EVI5, SOX4, SHISA5, DUOXA2, LIMCH1, ELAVL1, PSMD8, CALM1, EHD1, SPINK1, TCIRG1, NDUFS7, LDHB, UBE2N, OSMR, CD276, TBC1D7, CST3, SUPT4H1, MGLL, ECHS1, NPNT, EEA1, TGFBI, PFDN4, STXBP6, FLNB, ITPRID2, HMGCS1, NDUFV1, SNRPG, INSIG2, OGA, PTTG1IP, BUD31, ANKRD1, MT-ND4, DAB2, FYRD1, RBP4, CASK, FAM50A, NOP56, SH3BP5, FUOM, FZD5, MGST3, IL6R, FASN, NSD3, NAGK, HMGCR, TUBB, MYO5B, SDF2L1, GFPT1, DBI, SYNGR2, MTPN, PRADC1, CXCL8, LMO7, NQO2, ARPP19, ZFAND5, BRIX1, SPOCK2, ASH2L, TUBB6, ERVH48-1, YWHAH, STK25, CXCL2, TNIK, TM2D2, TRIAP1, GTPBP4, RDH11, RTCA, USP12, CNGA1, UBE2J1, DAD1, HSPA8, LBP, TMOD3, SERPINA1, PRDX3, IL18, COX6C, CYB5A, PHF5A, S100P, MYH10, SAT1, PTPN1, MT-CO2, RSRP1, ASGR2, CTDNEP1, TINAGL1, SLTM, MTHFD2, CTSE, PLS3, TMEM98, NECTIN2, ITGB1BP1, TXNRD1, TAF11, DPP4, RIPK2, CLIP1, PAH, PPARG, PTPRG, FTCD, LIPC, RAP1B, KNOP1, PHF23, EDN1, MAGEF1, SERPIND1, ARPC4, ACADVL, ACTL6A, VGLL4, ABCD3, PAPSS2, PRRC2C, TST, FBLN1, RPS19, MYH9, SQLE, NKAIN4, GCHFR, DDX6, MACROH2A1, CARHSP1, EIF3M, PDCD4, BTBD6, SERPINF2, HYCC1, TPD52, DEF8, LAMB1, LAMC2, GRAMD1A, NCOA7, GSKIP, DDOST, ATG101, SPTBN1, FAM177A1, MED13L, SERPINH1, RTL8C, CYB5R3, VSNL1, SSNA1, YBEY, MICU2, CNN3, LUC7L, EVL, CD59, SMARCC1, APLP2, ZFP36L2, PAK2, PLG, ATP6V1C1, FNBP1L, RAB5IF, CD63, LRRC59, RBM47, KIF21A, NBL1, TMED9, AMOTL2, FLAD1, KLB, ADPRS, PMF1, PLSCR1, FLRT3, CNN1, RAB6B, NUTF2, RAB17, RIDA, SHFL, ADAM9, MT-ND2, PDLIM1, SPART, CCDC51, ERRFI1, TOMM7, PPP1R1A, A1BG, UBE2D1, VEGFB, ASPH, AFMID, MAP4K4, SCP2, DRAM2, MDM2, TACSTD2, SH3GLB1, CDH17, TRMT112, S100A13, BAG5, GLUD1, ERGIC3, RAB3C, MLLT11, HMGN3, AGMAT, RPS9, TCP1, TJP1, SET, PEA15, SMLR1, B2M, HIF3A, SPSB3, TMEM50A, RAB5A, MOB3B, TAGLN2, TADA3, CFLAR, GRSF1, DDAH2, ANPEP, HPN, COTL1, CREB3L1, ATP6V1F, CUX1, TAGLN, MALSU1, CRYAB, PDLIM4, PROC, MAP3K1, DSTN, XRN2, ALDH6A1, RDX, TNNT1, GPC1, IGFBP3, GUSB, S100A3, CMC1, RALA, CAPZA2, SLC2A3, AP1M2, EDF1, SNU13, LSM2, PLEKHA3, CALU, ATP5PF, HSCB, GNB2, BSG, WASF2, PTGR1, VCL, GPR160, JUND, ACBD6, LGR4, TIMM50, DCTN2, TFPI2, HGD, PRDX1, PON2, CFH, DNASE1, RAB7A, ERP29, ACTG1, DYNLRB1, ATP6V0B, SLC16A4, CHID1, HSPD1, GSTP1, ATP5IF1, SESN2, CRB3, FAM89B, RAB13, ATP5F1D, SLC39A10, GPAM, GMNN, SPTAN1, MSMO1, SORBS2, DDX24, ARL8B, UBE2E3, GSK3B, NUCLEOLIN, PHLDA2, TBL1XR1, DPP7, PCSK6, GLIPR2, LRG1, CHST13, CCT4, ACTN1, CPS1, ACAT1, SLC22A9, USP46, KRAS, FBLIM1, TSPAN2, CDK4, RAB32, TAX1BP3, SGK1, CAP1, EPHX2, RWDD1, SLC44A3, ARPC5, FBXW2, VPS35, DHRS7, UQCRFS1, IDH2, TMEM97, ATG5, CAMTA1, PACS1, ZMAT3, CDH2, RHOU, LMAN1, ITGA3, APOC3, IQGAP2, DNPEP, GSDMD, DDX5, UBR4, CD81, RNPS1, CTPS1, HILPDA, GIPC1, CDK2AP2, CFTR, TUSC3, PITX2, ESPN, HES4, GSTA4, KRT7, MEX3A, EIF4A3, COLGALT1, MAP1LC3B, UBA6, ATF4, ARHGDIA, UBE2A, LEPROT, STAT1, NUDT14, ARHGAP42, ATP6V1E1, EIF4A2, SCAMP2, SLC1A3, ONECUT1, PARP14, LRATD1, FAM174C, SFT2D1, USB1, OLFML3, IFITM3, CHPT1, RBP5, MRPS26, APOBEC3C, FDPS, MYL12A, FAM3C, KRT10, TBPL1, CWC15, RAB8A, TPBG, OAZ1, MAT1A, DNAJC21, MOCS2, AIG1, UXS1, RMDN1, TBX3, ROCK1, PRELID3B, CD99, AP2B1, RNF11, PPP2CB, YBX3, PPP4R1, FLNA, FUT8, CLDN6, SH3RF1, LGALS3BP, LSM5, TP53I13, TRAM1, HIF1A, MYL9, FNDC4, CKB, MT-CO3, TRIP6, CD2AP, DUSP14, RABL6, WWC3, TAPBP, MARCKSL1, CYP3A5, GYPC, OCIAD2, UBE2H, OSBPL8, TMEM134, AIFM2, EMP2, HSD17B4, TNFRSF1A, PAG1, QKI, SBSPON, YTHDF2, SCAF11, YIPF3, C5, ZNF761, COX20, ELP1, PAPSS1, VTN, ANKRD12, MINDY2, ARHGAP29, CRTAP, SELENOW, GPRC5C, TES, CD9, LTBP3, CRABP2, CAST, RNPEP, SYF2, SLC7A7, PRDX2, GCLM, CPN1, MYL12B, LAMP2, STMN1, ARHGAP10, RIOK3, HMGCL, MRPS10, SUMO2, PNKD, AGT, AQP10, ME1, TM4SF18, MTUS1, LCMT1, DENND10, SLC43A3, TMEM160, SDCBP, TAB3, PPID, CHPF, AHSG, COPRS, BNIP3L, MRPL1, PLAUR, EFEMP1, BOD1L1, IDS, LCN15, IFRD1, AGRN, ANXA3, TNFRSF21, SLC52A2, FUS, MEAF6, ITGB6, PPP1R14B, SLC7A2, TRIM28, ZNF322, NUDT9, ATP2B1, ECH1, APOC2, COL4A2, GUCA2A, GDE1, ORAI3, P4HB, PDE5A, NDUFB5, FZD4, SLAIN2, MPV17, GAPDH, HPX, SNX9, PRSS8, ITIH2, MACF1, SLC7A5, HIGD1A, DCAF13, DYNC1H1, TMPRSS6, CTSV, IDH1, TYMP, PRKCSH, SLC75A1, LRP10, CHORDC1, NCS1, RAB27A, RHOC, PIM3, SLC20A1, AGR2, STARD4, FH, NAA38, CISD1, NHERF1, ATP1B1, PALS1, CCN1, VIM, RNF115, CALD1, ALB, KDELR1, CTSA, UGP2, EPCAM, SDHD, DAG1, PEG10, CRELD2, LSR, FXYD3, SLC39A1, CYRIB, GOPC, RPS19BP1, NEDD4L, ZNF292, HP, PTS, ITSN1, UBE2S, DDX18, PCNP, TEAD1, MTMR2, DCPH1, SRSF5, KARS1, AK6, HNRNPDL, SMARCB1, AHSA1, RNASET2, ANXA2, ENO2, CD55, RALB, RBMS1, AXL, ARHGDIB, VCAN, BBX, RHEB, ATF5, SIL1, TGFB2, ABCA5, IFITM2, MT-ND1, HYAL1, NPW, UXT, HSPA1A, LARP6, MFHAS1, F10, ELOVL5, C19orf33, TMEM106C, ENSA, COL18A1, SAP30BP, SYNGR1, TTC38, EGLN1, POLR3GL, CCN2, NPDC1, HKDC1, ANKRD11, SMARCA1, MAP1B, RIT1, PLEKHJ1, H2AZ1, CD164, CLTA, PRSS23, NES, SOCS2, SIPA1L2, RPS4Y1, HK1, CEBPA, PARP1, OSER1, BLCAP, CSTB, EIF4EBP1, CLTB, PTBP3, MGST2, HOOK1, TSPAN15, GADD45A, C1orf115, MAP4K5, PWWP3B, SLC39A5, ARL4C, ELOC, TNFRSF12A, SYTL5, GLIPR1, BICD1, BRMS1, POR, BTBD10, FKBP1A, ORMDL1, NDFIP2, GNS, TMED5, KRT19, PAIP1, RRM2B, GDI1, FN1, PTGES3, ALDH2, ATP5MK, CCT5, UBL5, CRIM1, LGALS3, VAMP3, VAT1, PHKA2, DYNLL1, GABARAPL2, F2, EGFL7, BTG1, PDZK1, MFGE8, PTMA, LRRFIP1, RBX1, SYPL1, FGA, SNRPD3, CHCHD10, TMEM54, ABHD12, SOCS3, CPVL, HDGFL3, FDFT1, CDX2, TDO2, RAC3, TMEM88, DUOX2, STRAP, UBAP2, CIDEB, TKT, SIRT7, SYNE2, LHFPL2, ATP6AP1, GJB1, SNTB2, PON3, UBE2I, HDGF, PCMT1, GRN, EMC6, GPRC5A, ITGAV, DAPK3, DHCR7, MELTF, SSU72, STK3, ABCG2, ATP5F1C, RIOK1, NAA20, AGFG1, KLF6, HSP90AB1, FAH, GPR87, MMP24OS, CCT6A, DESI1, ERH, ROBO1, RCN2, LY6E, CDC42EP3, CYP27A1, P3H2, WWC2, LTB, ISOC2, SPAG9, HADH, GPC3, HHEX, RPS6KA3, ATP6V0E1, CLCN3, ACSL4, IQGAP1, NPB, WDR1, TRAPPC2L, EBNA1BP2, CXADR, TENM3, GNB1, ASL, TLE5, NDFIP1, LIMA1, UBE2F, RPS27L, F3, TGM2, TM4SF5, MGAT4B, CCDC85B, TTC14, SF3B2, SH3BGRL3, ZNRF1, CHLSN, SAA1, SP100, MYO9A, MVD, MT-CO1, VDAC2, DNALI1, PRDX4, OSBPL10, TPM4, NAA10, ACOT13, EIF1, SIPA1L1, ENOPH1, ATP5F1B, EMC8, DIAPH1, ACTN4, SKIL, PAM, TSR3, IGFBP1, C1orf35, ISG15, TPT1, XPC, HSPH1, SMAP1, RAMAC, PVR, HDAC2, NAP1L1, FLNC, MAP7D3, ITIH1, SERPINA11, GPC6, UBE2E1, REXO2, PGRMC2, CDC42EP2, S100A16, KRTCAP2, MICAL2, LDHA, LYPD1, ABCF1, CDK5RAP2, TUBB2A, CDKL5, SRM, IGFBP2, SPTSSA, ANKS1A, HNF4A, TMEM132A, PEMT, HIKESHI, IGFBP6, PTP4A2, RGS10, CCDC186, UPK3A, YAP1, HMGN1, RPL10, AHNAK, GLB1, PROM1, AGXT, BCL10, RCL1, WARS1, AKIRIN1, ENTPD4, ABCA1, GAMT, QSOX1, PLEKHB2, ROGDI, MRPS23, ST6GAL1, SLC2A8, HABP2, AUP1, ETFB, BASP1, MT-ND6, PTMS, PARM1, MTSS1, SERPING1, MAN2A1, TMEM179B, RNF128, ATAD2, TMEM238, LSM1, APOE, TGFB1I1, TSG101, SEC11A, CMTM8, CHMP5, ADM, RAB31, GPX8, GLRX3, H2AJ, PROSER2, PLD3, SEL1L, STARD3NL, GSPT1, RBM17, UQCRC2, SPINT1, MBNL3, RBFOX2, CCDC25, DGUOK, PSAP, AIFM1, GPX2, MAZ, TUBB2B, STX3, GOLT1A, FCGRT, SLC39A14, HSPB8, TMEM176A, PPFIA1, DHX32, TMEM65, CENPX, EMP3, APOA2, BZW1, PTOV1, EBP, ESD, CBX3, CNTNAP2, RRP1, SLC16A1, GJA1, GTF2F2, HSBP1, RTN4, RUSC1, CD151, MPZL1, TF, PROX1, LAMC1, QPCT, STX12, PCDH7, TPM1, BMP1, COMT, SDC1, IGF1, PFDN1, PRSS22, RAC1, PSMD1, PPP1R14A, DCUN1D5, MAF, CLSTN1, ERG28, UROD, PRKCA, TMEM181, ECHDC3, APOH, COMMD6, MYO1B, MRPL33, LUZP1, SPSB1, COXFA4, IFT20, DNAJB1, SERPINA6, DNAJA2, TGFB1, THBD, HDDC2, COMMD2, PSMC1, METTL9, EHD4, RANBP1, LAMA5, PLAAT3, SPIN1, S100A10, SHC1, ZNF706, TRNP1, MT-ATP8, FSCN1, YWHAQ, COL4A1, PRR15, GALK1, TXNIP, RESF1, UBA2, CDC123, YWHAZ, PKP2, FEZ2, FHL2, C3, PPP2R2A, CNN2, ODC1, BTF3L4, SWAP70, NDUFB11, SELENOP, RAB10, S100A11, SPRING1, ENC1, FKBP8, PPME1, ABHD5, RAB25, CRIPTO
